Paper: PMC8019706
Gene lists read by software from the paper's tables and supplementary files (Rummagene). Names were converted to human gene symbols, whatever the organism studied; row order is not kept.

Column: Data_Sheet_1.xlsx-Overlap-Gene_Set_C
Caption: cells and 19 up-regulated genes shared between lrNK and cNK clusters (Figure 1 and **Supplementary Data**)  Click here for additional data file
Genes (13): CCL3, CD160, CD7, CEBPD, CMC1, GSTP1, IL2RB, IRF8, KLRC1, TOX2, XCL1, XCL2, YES1

Column: Data_Sheet_1.xlsx-Overlap-Gene_Set_I
Caption: cells and 19 up-regulated genes shared between lrNK and cNK clusters (Figure 1 and **Supplementary Data**)  Click here for additional data file
Genes (8): CD247, GFOD1, NKG7, PLAC8, PRF1, STARD3NL, TXK, YES1

Column: Data_Sheet_1.xlsx-Overlap-Gene_Set_J
Caption: cells and 19 up-regulated genes shared between lrNK and cNK clusters (Figure 1 and **Supplementary Data**)  Click here for additional data file
Genes (5): EOMES, FOS, SPRY1, TIGIT, YES1

Column: Data_Sheet_1.xlsx-Overlap-Gene_Set_K
Caption: cells and 19 up-regulated genes shared between lrNK and cNK clusters (Figure 1 and **Supplementary Data**)  Click here for additional data file
Genes (6): CDC42SE1, CEP78, ITGB2, NCR3, SELL, YES1

Column: Data_Sheet_1.xlsx-Overlap-Gene_Set_M
Caption: cells and 19 up-regulated genes shared between lrNK and cNK clusters (Figure 1 and **Supplementary Data**)  Click here for additional data file
Genes (11): AREG, CEMIP2, DHRS3, DUSP6, ICAM1, IFNG, MAFF, MAP3K8, NR4A2, PIK3R1, YES1

Column: Data_Sheet_1.xlsx-Overlap-Gene_Set_N
Caption: cells and 19 up-regulated genes shared between lrNK and cNK clusters (Figure 1 and **Supplementary Data**)  Click here for additional data file
Genes (15): FCGR3A, FGFBP2, GNLY, GZMB, GZMH, HOPX, KIR2DL3, KLF2, LAIR2, LGALS1, LPCAT1, MYOM2, SPON2, YES1, ZEB2

Column: Data_Sheet_1.xlsx-Overlap-Gene_Set_O
Caption: cells and 19 up-regulated genes shared between lrNK and cNK clusters (Figure 1 and **Supplementary Data**)  Click here for additional data file
Genes (142): ABRACL, ACAA2, ADGRG3, ALOX5AP, APRT, ARHGAP9, ARPC5L, BCO2, BTF3, C1QBP, CALM3, CAPN12, CCDC167, CCL3L1, CD27, CD96, CHI3L2, CKLF, CLDND1, CLPTM1, CMTM3, CNN2, COTL1, COX5A, CXCR6, DGCR6L, DMAC1, DNMT1, DZIP3, EEF1B2, EIF3G, EIF5A, ENO1, FABP5, FBL, FHL3, GAPDH, GGA1, GRAMD1A, GYG1, GYPC, GZMK, H2AJ, HINT1, HMGN1, HMGN2, HNRNPA1, HPRT1, HSP90AB1, HSPD1, IFITM1, IFITM2, IFITM3, IKZF3, IL18, ITM2A, KLRB1, LAT2, LPAR6, METTL9, MIF, MPG, MRPL12, MYC, MZT2A, MZT2B, NCF1, NDUFS8, NELFCD, NHP2, NME1, NUCB2, NUCLEOLIN, NUDT8, P2RY11, PA2G4, PABPC1, PDCD4, PDE7A, PDLIM1, PPA1, PRDX6, PSTPIP1, PTCH2, PTMA, RAB11FIP1, RAN, RANBP1, RBM3, RCBTB2, RGL4, RGS1, RNF145, RPL10A, RPL36A, RPL8, RPLP0, RPLP1, RPS18, RPS2, RPS24, RPS5, RPS8, RPS9, RPSA, SEPTIN6, SERBP1, SERPINE2, SESN1, SH2D1A, SLC16A3, SLC25A3, SLC25A39, SLC25A5, SLC44A1, SMS, SNRPD1, SNX10, SOCS1, SPRY2, SPTSSB, SRGN, STK17A, STMN1, SUPT3H, SYK, SYNRG, TKT, TMEM107, TMEM141, TMIGD2, TMSB4X, TNFSF10, TNFSF14, TOMM22, TPI1, TYMS, UROS, YES1, YWHAE, YWHAH, ZBTB16

Column: Data_Sheet_1.xlsx-Overlap-Gene_Set_P
Caption: cells and 19 up-regulated genes shared between lrNK and cNK clusters (Figure 1 and **Supplementary Data**)  Click here for additional data file
Genes (120): ADAM8, ADRB2, AHNAK, ANXA4, ARHGAP25, ARHGEF3, ATP1B3, BATF, C11orf21, C16orf54, C1orf162, CALHM2, CALM1, CARD16, CD226, CD300A, CD3D, CD3E, CD3G, CD8A, CDC25B, CDC42EP3, CEBPB, CHST2, CLEC2D, CYTH1, CYTH4, DHRS7, DOK2, EVI2A, F2R, FCRL6, GBP1, GBP2, GLIPR2, GPR65, GRAP2, GTF3C1, HAVCR2, HDDC2, HLA-C, HLA-DPA1, HLA-DRB1, HLA-E, ICAM2, ID2, IFI27L2, IKZF1, IL10RA, IL12RB1, ITGAM, JCHAIN, JUNB, KIR3DL2, KLRG1, LAG3, LAIR1, LAPTM5, LCK, LIMD2, MANF, MRPS6, MT2A, NDUFB7, NFATC2, ORAI1, OSBPL5, P2RY8, PATL2, PCSK5, PDGFRB, PLEKHA1, PRDM1, PRDX2, PRKCB, PRNP, PRR5, PRR5L, PSMB9, PTGER2, PTGER4, PXN, RAB29, RABAC1, RAP2B, RASA3, RASGRP2, RGS19, RNF149, RUNX3, S1PR1, SERPINB1, SERPINB9, SH3BP5, SORL1, SRPK2, SSBP3, STK38, SUPT4H1, SYNE1, SYTL1, TAP1, TECR, TGFBR3, TMBIM1, TMEM59, TNFRSF14, TNFRSF1B, TOB1, TSPAN14, TSPAN32, UPP1, VCL, VIM, VSIR, XBP1, YES1, ZAP70, ZFP36L2, ZNF276

Column: Data_Sheet_1.xlsx-Ramachandran-Unnamed_8
Caption: cells and 19 up-regulated genes shared between lrNK and cNK clusters (Figure 1 and **Supplementary Data**)  Click here for additional data file
Genes (68): AREG, C1orf56, CCL3, CCL3L3, CCL4, CCL4L2, CD160, CD247, CD63, CD7, CDC42SE1, CEBPD, CEMIP2, CEP78, CLIC3, CMC1, DHRS3, DNMT3A, DUSP6, EOMES, FCER1G, FCGR3A, FGFBP2, FOS, GADD45B, GFOD1, GNLY, GSTP1, GZMB, GZMH, HNRNPH1, HOPX, ICAM1, IFNG, IL2RB, INTS6, IRF8, ITGB2, KIR2DL3, KLF2, KLRC1, KLRD1, KLRF1, LAIR2, LGALS1, LPCAT1, MAFF, MAP3K8, MATK, MYOM2, NCR3, NKG7, NR4A2, PIK3R1, PLAC8, PRF1, PYHIN1, SELL, SPON2, SPRY1, STARD3NL, TIGIT, TOX2, TXK, TYROBP, XCL1, XCL2, ZEB2
